Gene lists read by software from the paper's tables and supplementary files (Rummagene). Names were converted to human gene symbols, whatever the organism studied; row order is not kept.

Genes (83): UNC5B ITGA8 ACVR1C IL7R CSF2RB PLXNC1 LAMC3 MSTN SRGAP3 ACKR3 IGF2 TNFRSF21 CD70 PIK3R3 RAC2 IL1RAP ACKR4 BMP4 DDIT4 RGMA NTN1 THBS4 LIF ITGA11 IL20RB MYL9 BMP2 COL4A5 PLXNB1 TNFRSF10A TNFSF9 NTRK2 IL6 LEP PIK3R1 SLIT2 TNFRSF11B EFNA5 PLXNB3 NTF3 TNFSF13B FGF16 NTN4 ITGA7 GDF1 ABLIM1 ERBB4 INHBE TNFRSF19 LAMA5 WNT5A FGF18 FGFR2 SEMA3G ITGB8 PCK2 PGF FGF9 SEMA3F COMP TNFSF15 EFNB2 ABLIM2 CHRM2 PTCH1 JAK3 GHR IL27RA IL32 PRLR IL11 ROBO2 GDF6 TNFSF4 IL7 NGEF EPHB6 F2R SEMA3B PPP2R2B EIF4EBP1 TGFB2 TRPC4
Column: supplementary_file_s2_hmg_submitted_clean_ddag080.docx-1-OFFICIAL_GENE_SYMBOL

Paper: PMC13648011
